Paper: PMC10662752
Source: Rummagene, which extracts columns of genes from supplementary tables. Genes are given as human symbols even where the study used another organism, and not in the table's order.

Column: pntd.0011710.s006.xlsx-Dataset-epidemiological_month
Caption: The data is available and was uploaded as files named **S1**  Dataset.Deidentified data from samples included in the study.(XLSX)  Click here for additional data file
Genes (6): ABR, CMKLR1, FEV, GSTZ1, IRF1, JUN
